Paper: PMC11164027
Source: Rummagene, which extracts columns of genes from supplementary tables. Genes are given as human symbols even where the study used another organism, and not in the table's order.

Column: OPEN-13-e202300219-s001.pdf-5-O2
Genes (8): C12orf57, C2, C9, C7, C4A, C3, C6, C5

Column: OPEN-13-e202300219-s001.pdf-26-C1
Genes (8): C7, C6, C4A, HMX1, C9, C5, C2, C3

Column: OPEN-13-e202300219-s001.pdf-26-C2
Genes (7): C4A, C5, C2, C3, C6, C7, C12orf57

Column: OPEN-13-e202300219-s001.pdf-26-C10
Genes (5): C7, C12orf57, C6, C9, C5
